Paper: PMC7131892 (part 16 of 222)
Gene lists read by software from the paper's tables and supplementary files (Rummagene). Names were converted to human gene symbols, whatever the organism studied; row order is not kept.

Column: NIHMS1554664-supplement-Sup_DataSet_5.xlsx-GO_BD-intersection
Caption: top of the list by performing an incremental enrichment analysis (Methods, see Supplementary Data 4–**5**)  Supplementary Data 5 Gene ontologies of brain disorder risk genes based on cMAGMA
Genes (203): ABCB4, ABCC8, ACSM3, ADAMTS6, AGO1, AK2, AKAP8L, ALS2, APOA4, APOH, ARHGAP33, ARHGAP44, ASPM, ATG5, ATP1A2, ATXN7L3, B4GALT1, B4GALT7, BAD, BAIAP2L1, BRCA1, BRINP1, CAD, CALCR, CAMKK1, CCDC88C, CD38, CD74, CELSR3, CENPT, CFH, CFTR, CHD8, CHMP2A, CNTN1, CORO1A, COX6A1, CPS1, CREBBP, CROT, CRTAM, CST4, CX3CL1, CXCL2, CYBA, CYP26B1, CYP51A1, DCN, DDHD2, DDX11, DDX20, DNAH9, DNM2, DPEP1, DPM1, DVL2, EHD3, ELOVL5, EML1, F11, FGF10, FGF21, FGFR1, FGR, FMO1, FUCA2, FYN, GABRA1, GAL, GAL3ST1, GCLC, GIPR, GNAI3, GNAS, HDAC4, HHATL, HIPK2, HOMER3, HSD17B6, HSPD1, ICA1, IFNG, IFT80, ISL1, ITCH, ITGA2B, ITGA6, ITGAL, ITIH4, KCNN2, KDM1A, KDM2B, KDM4A, KITLG, KMT2E, KRIT1, LASP1, LIG3, LMAN1, LUC7L3, M6PR, MAD1L1, MAP2K3, MAP2K4, MAPK1, MARK2, MARK4, MAVS, MBTD1, MCUB, MED24, MLH1, MRE11, MTIF2, MVP, MXI1, MYOM2, NCAPD2, NDE1, NDUFAB1, NDUFAF7, NEDD4, NFYA, NGFR, NME1-NME2, NR4A3, NSUN2, OSBPL7, OSBPL9, PABPC4, PAF1, PAFAH1B1, PDK2, PGLYRP1, PHLPP2, PIH1D1, PLA2G3, POMT2, PON3, POU2F2, PPARGC1A, PRKACA, PRKAR2B, PRKCH, PRKCQ, PRLH, PTBP1, RALA, RAPGEF3, RARB, RBFOX1, RBM5, REXO5, RHOA, RNF10, RNF4, RPS6KA2, RPS6KA5, RPUSD1, SAMD4A, SEC62, SEMA3F, SF3B2, SH3GLB1, SIRT1, SLC11A1, SLC22A16, SLC25A39, SLC4A1, SLC7A14, SNAP23, SOAT1, SOX8, SRF, SRI, STAB1, STARD7, SYPL1, SYT1, SYT7, TAS2R8, TBX21, TFAP2B, TMSB10, TNC, TNK2, TOMM34, TP53BP1, TP63, TSG101, UCP1, UGDH, UPF1, USH1C, VCL, VIM, VPS50, WHRN, WNT8A, YPEL3, ZDHHC6, ZPBP, ZRANB1

Column: NIHMS1554664-supplement-Sup_DataSet_5.xlsx-GO_BD-Unnamed_10
Caption: top of the list by performing an incremental enrichment analysis (Methods, see Supplementary Data 4–**5**)  Supplementary Data 5 Gene ontologies of brain disorder risk genes based on cMAGMA
Genes (257): AADAT, ABCA7, ABCB4, ABCC8, ACD, ACHE, ADIPOR2, AK2, AKAP8, ALAS1, ALOX5, ANK1, ANKIB1, AP1M2, AP2B1, AP3D1, APOA1, APOA4, APOC3, APOH, ARFGEF1, ARHGAP33, ARHGAP44, ATP1A2, ATP1B3, ATP6V0A1, ATP9A, ATXN7L3, B4GALT1, BAD, BAIAP3, BAX, BCL3, BIN3, BOD1L1, BRD1, CACNA1C, CACNA1G, CACNA2D2, CAD, CAMK1G, CAMK2B, CAMSAP3, CAPN3, CCL26, CD74, CD79B, CDC42, CDH1, CDH3, CFLAR, CHMP2B, CLCN6, COBL, CPS1, CREB1, CREBBP, CTNS, CX3CL1, CYBA, CYP26B1, DCUN1D1, DGAT2, DHRS9, DNM2, DNMT3B, DVL2, EDC4, EIF2AK1, EIF2AK2, ELAC2, ELL, ELOVL5, ELP1, ERCC1, EXTL3, FCER1G, FGFR1, FOLH1, FOXO3, FYN, GABARAPL2, GABRA4, GAL, GCFC2, GCLC, GDAP1, GGCT, GNAS, GNAT1, GPC1, GPRC5A, GSTO2, HDAC4, HDAC5, HDAC7, HHAT, HNRNPC, HOMER3, IFNA6, IFT57, IGFBPL1, IRAK3, IRF3, ISL1, ITCH, ITGA3, ITGAL, ITIH1, KAT6A, KCNG1, KCNN2, KDM1A, KDM2B, KDM4A, KDM7A, KIF22, KITLG, KMT2A, KMT2E, LASP1, LIG3, LIMA1, LYZ, MAP4, MAPK1, MAPK3, MAPK8IP2, MARK2, MATK, MCOLN1, MDH1, MED17, MED24, MEF2A, METTL1, MLH1, MRE11, MSH2, MTMR4, MVP, MYBPC2, MYO16, MYO3A, NAALAD2, NDC80, NDUFAB1, NDUFAF7, NEDD4L, NEK4, NGEF, NOP53, NOS1, NPC1L1, NR1H4, NR4A1, NRDC, NTHL1, ORC6, OSBPL2, OSBPL5, PABPC4, PAF1, PAFAH1B1, PCSK5, PDGFB, PDK4, PHLPP2, PIK3CG, PITX1, PKD1, PLA2G3, PLEKHG6, PLXND1, POLDIP2, PPARGC1A, PPP1R13B, PRDM1, PREX2, PRKAA1, PRKACA, PRKCZ, PRKD2, PRODH, PROZ, PSMD3, PTN, PTPN22, RAB7A, RANBP9, RARB, RBFOX1, RETSAT, RHOA, RIPOR1, RNF10, RNF126, RPGRIP1L, RPS6KA2, SAMD4A, SEMA3C, SEMA3G, SETD6, SF3B1, SF3B2, SIRT1, SLAMF7, SLC25A13, SLC4A7, SLC7A2, SPI1, SRF, SRI, ST3GAL1, STAP1, STK4, STXBP2, SYNE1, SYT7, TAC1, TACR2, TAS2R10, TBC1D23, TBXAS1, TFAP2B, TFRC, THOC1, THRA, TIPIN, TMEM176A, TNFRSF12A, TNFRSF17, TP63, TRAF3IP2, TRIM28, TSR3, TTLL1, UBR2, UCP1, UGGT2, UIMC1, UPF1, USP2, VCL, VDR, VIM, VPS41, WNK1, XPNPEP1, XPO1, XRCC1, YBX3, ZDHHC6, ZDHHC8, ZFYVE26, ZNF346, ZP4

Column: NIHMS1554664-supplement-Sup_DataSet_5.xlsx-GO_BD-Unnamed_11
Caption: top of the list by performing an incremental enrichment analysis (Methods, see Supplementary Data 4–**5**)  Supplementary Data 5 Gene ontologies of brain disorder risk genes based on cMAGMA
Genes (278): AANAT, ACSM3, ACVR1, ADAM15, ADCY2, ADRB1, AGO1, AGO2, AKAP11, AKR7A2, AKT3, AP1M1, AP3D1, APLP1, APOA1, APOA4, APOC3, APOL5, ARHGAP33, ARPC3, ATP11B, ATP12A, ATP1A2, ATP1B3, ATXN1, B4GALT3, BAD, BMP4, BRD8, CACNA1D, CACNA1G, CACNA1I, CACNA2D2, CAPN3, CATSPERG, CBL, CCAR1, CCDC88C, CCL26, CD209, CD38, CD4, CD40, CD74, CDC45, CDH1, CDH10, CDK6, CDKN2C, CDKN2D, CDON, CENPT, CHMP1A, CHMP4B, CHRD, CLCA1, CLCA4, CLCN6, CLTCL1, CORO1A, COX5B, CROT, CRTC1, CTNNA2, CTNS, CXCL2, CYBA, CYP26B1, CYTH3, DAPK2, DDX11, DHODH, DNM2, DPEP1, DPEP3, DVL2, EGR1, ERBB3, ERCC1, ESRP2, FAR2, FCER1G, FOLH1, FSCN1, FUZ, FYN, GABRG2, GAL, GATA3, GCLM, GCN1, GDAP1, GEMIN2, GIPR, GLI2, GNAI3, GNAS, GNAT1, GSK3B, HDAC4, HHAT, HIF1A, HIPK2, HNRNPC, HOMER1, HOMER2, HSPE1, HYAL2, IDI1, IFNA8, IFT81, INAVA, ISL1, ITGA2B, ITGA3, ITIH3, ITIH4, JADE2, JKAMP, KCNQ2, KDM1A, KDM2B, KDM3A, KIF9, KITLG, KLHL24, KYNU, LRP2, LTF, LUC7L2, LYG1, MAP4K3, MAPK1, MAPK3, MARK4, MATR3, MAU2, MBTD1, MCAT, MCOLN3, MEF2A, MGST1, MLH1, MLXIPL, MPO, MRE11, MSGN1, MSH2, MSH3, MTFR1, MYBPC2, MYH13, NCAN, NCDN, NDUFAB1, NEDD4, NEDD4L, NGFR, NME1-NME2, NME3, NOS1, NR1H2, NR1H3, NR4A1, NSUN2, NTSR1, NUTF2, OSBPL7, OTUB1, P2RX7, PABPC1, PAF1, PAX6, PCSK5, PDCD10, PDGFB, PDK2, PFN2, PHF20, PHF23, PHPT1, PIGU, PIK3CB, PIK3CG, PKD1, PLA2G3, POLA2, POLD1, POMT2, POU2F2, PPARGC1A, PPP1R9B, PRDM1, PRKACA, PRKCQ, PSEN1, PSMD3, PTGS2, PTPN22, PTPRN, RAD51, RAPGEF3, RARB, RARRES2, RBX1, RDH8, RHOA, RIMBP2, RPS6KB1, RTN4R, SARS1, SDK2, SFRP1, SH3GLB1, SIRT1, SLC2A3, SLC34A1, SLC4A8, SLC8A3, SMARCD3, SNAP23, SOAT1, SPAG9, SPATA7, SPCS1, SPIN1, SPINK7, SPTBN2, SPTLC1, SRF, SRRT, STK4, SUPT16H, SUSD2, SYNE1, SYT7, TAC1, TARBP1, TAS2R7, TAS2R8, TAX1BP1, TBC1D22A, TBP, TBX21, TBXA2R, TFAP2B, TFB1M, TGFB2, TGM1, THBS4, THRA, TNFAIP3, TNRC6C, TP53BP1, TP63, TRAF4, TRPC4AP, TRPV4, TSG101, UBR2, UNG, UPF1, USH2A, USP13, USP36, VIM, VPS35, VPS4A, XPNPEP1, XRCC1, XRCC5, YWHAE, YWHAH, ZDHHC6, ZDHHC8, ZMYND11, ZNF516, ZNF638

Column: NIHMS1554664-supplement-Sup_DataSet_5.xlsx-GO_BD-Unnamed_12
Caption: top of the list by performing an incremental enrichment analysis (Methods, see Supplementary Data 4–**5**)  Supplementary Data 5 Gene ontologies of brain disorder risk genes based on cMAGMA
Genes (285): ABCB4, ABCC8, ACD, ACSM3, ACTB, ADD2, AGA, AGO3, AKR1B1, AKT3, ALKBH5, ALMS1, ANK1, ANKRD27, ANXA1, APOA1, APOA4, APOC3, APOE, APOH, ARSA, ASH1L, ATP12A, ATP13A1, ATP1A2, ATXN7L3, BAG4, BAX, BCL2L12, BRCA1, CA12, CACNA2D2, CALCA, CALCR, CAMK2B, CAPG, CAPN3, CASP8, CBFB, CBL, CCL22, CD4, CD74, CD86, CDC25B, CDC6, CDH10, CDH3, CER1, CNGB1, CNIH2, COBLL1, CORO1A, COX6A2, CPD, CPS1, CPT1A, CREBBP, CRTC3, CX3CL1, DBF4, DLG4, DLL4, DNM2, DRD4, DSP, EDC4, EDN1, EEF1A2, EIF2AK1, ELOVL1, EPHA4, ERBB3, ERCC1, ERP44, ESRP2, EXOSC7, EXTL3, EZR, FEN1, FERMT1, FGFR1, FLT4, FOXF1, FOXO3, FYN, GABRA1, GABRA6, GAL, GAL3ST1, GDPD3, GJB2, GLI2, GLRA1, GLRX2, GNAI2, GNAS, GSK3B, GUCA1A, HAGH, HAPLN4, HDAC4, HDAC7, HDAC9, HHAT, HIPK2, HNF1A, HSD17B2, HSPD1, HSPH1, HYAL2, IFT172, IFT80, IGF1, IRX1, ISL1, ITIH3, JARID2, JPH1, KCNG1, KCNJ3, KCNN2, KDM3A, KDM3B, KIF15, KIF16B, KIF22, KITLG, KMO, KPNA3, KRAS, LARS2, LDLR, LGMN, LHX5, LIF, MACROH2A1, MAP2, MAPK1, MAPK8IP2, MARK4, MCOLN1, MCOLN3, MED24, MED25, MEF2C, MKNK2, MKS1, MLH1, MRE11, MSI1, MTMR7, MYLIP, NCAPD2, NDUFB7, NEDD4, NEK11, NEK4, NHERF1, NME4, NME5, NPEPPS, NPM3, NR1H4, NR4A2, NR4A3, NRP1, NSUN2, NUCKS1, OPN3, OSBPL3, OSBPL5, P2RX4, P2RX7, PAFAH1B1, PARP3, PDGFB, PDK4, PGLYRP3, PIK3CB, PLD1, POLR3G, POU2F2, PPARGC1A, PPP1R12A, PREX2, PRKACA, PRKAG1, PRKCD, PRKCH, PRKCQ, PROCR, PRPF39, PRPF6, PSMD14, PTPN23, PTPRN, QKI, RAB27B, RAB35, RAP1GAP, RDH8, RIF1, RIT2, RNF13, ROCK1, ROS1, RPS6KA2, RRAS, RRM2B, RTN4R, RWDD3, SCARB1, SCRN1, SDK2, SEC22C, SEC63, SENP6, SERPINB3, SFPQ, SGCA, SH3YL1, SIKE1, SIRT1, SLA2, SLC18A1, SLC1A3, SLC27A5, SLC4A4, SLC7A14, SLC7A6, SNAP23, SOAT1, SOX8, SPAG9, SPTB, SRRT, SS18L2, ST6GALNAC6, STAM2, STAT3, STK24, STK4, STX1B, SUB1, SUFU, SYT13, TACC3, TAS2R10, TAS2R9, TDG, TENM4, TERF2, TEX14, TFAP2B, TGFB2, THADA, THOC5, TNFSF13B, TNFSF4, TNRC6C, TP63, TP73, TRIM8, TRMT11, TRPV4, UBE2E3, UCP1, UNC13A, UPP2, USP13, VCL, VIM, VPS4A, VRK2, WAC, WFDC12, WNT10B, XRCC3, YWHAE, ZC3H3, ZDHHC2, ZDHHC8, ZMYND11, ZRANB3

Column: NIHMS1554664-supplement-Sup_DataSet_5.xlsx-GO_BD-Unnamed_13
Caption: top of the list by performing an incremental enrichment analysis (Methods, see Supplementary Data 4–**5**)  Supplementary Data 5 Gene ontologies of brain disorder risk genes based on cMAGMA
Genes (283): AACS, AARS1, ABCB1, ABHD5, ABL1, ABLIM1, ACHE, ACOT7, ACR, ACSS2, ADCY2, ADIPOR2, ADRM1, ADTRP, AGO1, AKAP8, AP3D1, APEX1, APOA1, APOA4, APOBEC3H, APOC1, APOC3, APOE, ARHGAP44, ASIC4, ATF2, ATG5, ATP11B, ATP1A2, ATP1B2, ATP1B3, ATP6V0A1, ATXN7L3, B3GALT2, BAG4, BAIAP2L1, BAZ1B, BMAL2, BUD31, CACNB2, CAD, CALCRL, CAMK2B, CAMSAP3, CAPG, CAPN3, CARF, CASQ2, CCAR2, CCL17, CCP110, CCR7, CD40, CEACAM1, CEP68, CFAP20, CHERP, CHFR, CHMP3, CLEC4M, CNGB1, COX7B2, CPS1, CROCC, CUL1, CUL3, CYP2D6, DAGLA, DGAT2, DNAJB14, DNAJC25, DNM2, DPEP3, DPM2, DTNBP1, E2F8, EDN1, EFNB2, EIF2B4, ELL, ERCC8, ESPNL, ESR1, ETS2, ETV7, EZR, FAF1, FARP2, FGF21, FGFR2, FHL2, FLT1, FOXF1, FYN, GABARAPL2, GABRA1, GABRR1, GAL3ST3, GGT1, GIPR, GLI3, GNA13, GNB1, GNL3, GOT2, GRIP1, GSK3B, GSTO2, HDAC7, HIF1A, HIPK2, HMOX1, HNF1A, HNRNPA1, HOMER2, HP, HR, HRH3, HSD17B14, HSPB1, HTR1B, HYAL2, IFNA21, IGF1, IRX2, ISL1, ITGA3, JAG1, JMJD6, KAT6A, KCNQ2, KDM2B, KDM3A, KITLG, LRP8, LUC7L3, MACROH2A1, MAP2K5, MAPK14, MAPK3, MAVS, MBD2, MCOLN1, MED24, MED31, MEF2C, METTL1, METTL2A, MLH1, MRE11, MSH2, MTRF1L, MYO1G, MYOT, NDFIP2, NDUFAB1, NME5, NOS2, NR1H4, NR4A1, NR4A3, NUAK1, OPTN, PAFAH1B1, PALM, PAX7, PC, PCID2, PDE4D, PDK2, PELI3, PGLYRP4, PGM3, PIBF1, PIGS, PIK3CB, PKD1, PLA2G15, PLCL1, PLEKHO1, PNN, POLD1, POLQ, POMZP3, POU4F3, PPARGC1A, PPM1F, PPP1R13B, PRDM1, PRDX5, PRKAR2B, PRKCZ, PROX1, PRPF40A, PSMA4, PSMC4, PTGIS, PTK7, PTN, PTPRN, RAB11A, RAB1B, RAB27A, RAF1, RAP1A, RARB, RBM25, RBMS3, RHOA, RNF40, RORA, ROS1, RPGRIP1, RPRD1B, RTN4R, RYR1, SDF4, SEC61A1, SEMG2, SERPINB3, SGIP1, SIRT1, SLC22A7, SLC24A4, SLC26A4, SLC32A1, SLC4A7, SMARCD3, SMC4, SOAT1, SPG11, SPI1, SPTBN2, SPTLC2, SRPK2, SRRT, SSB, STAR, STK3, STX1B, STX4, STYK1, SULT2B1, SYT7, TAF2, TAS2R3, TAS2R7, TBX6, TERF2, TGM5, THBS1, TIE1, TIGAR, TIMP3, TLR3, TLR9, TMEM161A, TNFSF4, TPH1, TRIM28, TRIM59, TSG101, TSSK6, TUBE1, UCHL5, UFD1, UNG, UQCRC1, USP28, VPS25, WFDC5, WNT10B, WNT8A, XPNPEP3, XRCC3, YKT6, YWHAE, ZBTB7B, ZDHHC2, ZMYND11, ZRANB1, ZRANB3

Column: NIHMS1554664-supplement-Sup_DataSet_5.xlsx-GO_BD-Unnamed_14
Caption: top of the list by performing an incremental enrichment analysis (Methods, see Supplementary Data 4–**5**)  Supplementary Data 5 Gene ontologies of brain disorder risk genes based on cMAGMA
Genes (294): AANAT, AARS1, ABL1, ACTB, ACVR1C, ADGRB1, ADORA2A, ADSS2, AKAP7, AKR1B1, ANAPC4, ANO2, ANP32B, ANXA1, APBA3, APOA1, APOA2, APOA4, APOC1, APOC3, ARL6, ASCC2, ATP1A2, ATP1A4, ATP1B1, ATXN3, B4GALT7, BABAM2, BAG5, BAX, BIRC3, BMAL1, BMP8A, BRCA1, BRD9, BRINP1, BTBD1, CA11, CACNA1I, CAD, CAMSAP2, CAPN3, CCL22, CCL24, CCT2, CD40, CD44, CD59, CDC37L1, CDC73, CDH3, CDK6, CELF4, CENPA, CHMP2A, CLIP3, CORO1A, COX8A, CREB1, CRHBP, CRTC2, CRY2, CTSF, CUL7, CYP2E1, CYP2W1, CYP3A5, DDHD2, DGAT2, DGKG, DLG4, DLST, DNM2, DNMT1, DPP3, DUOX1, EHD2, EIF2B4, ELAC2, ELP4, EPB41L2, EPHA7, EPX, ERCC8, ETS2, EXOSC5, FAM170B, FECH, FGFR1, FHL2, FKBP1B, FYN, GABRA1, GABRA2, GABRA6, GAL, GCLM, GIT1, GNAS, GNAT2, GSK3B, GSS, GSTO1, HIPK2, HSD3B7, HSPA5, HUS1, IFNA5, IL2, IL4R, IPO5, IST1, ITCH, KCNN2, KCTD9, KDM2B, KDM3B, KIF14, KIF20A, KIFAP3, KLC2, KLF5, KLHL20, KLHL41, KMT2C, KPNB1, LCAT, LDB3, LHX5, LRP5, LRRC3C, MAP2, MAP2K3, MAPK1, MAPK3, MED13, MLLT3, MVP, MYH9, MYO5A, NDE1, NDUFS1, NEDD4, NFAT5, NFE2, NFE2L3, NHERF1, NPEPPS, NR1H3, NR4A1, NTRK3, NUB1, NUCKS1, NUCLEOLIN, OBSL1, OSBPL8, P2RX7, PAFAH1B1, PARP10, PAX7, PCID2, PCNA, PDE6C, PDGFB, PDK4, PFN2, PGLYRP1, PGM1, PHF23, PHLDB1, PIBF1, PKM, PLEKHA8, PLEKHG6, PM20D2, POU1F1, PPARG, PPARGC1A, PPM1F, PPP1R13L, PPP5C, PRKAG1, PRKAG3, PRKAR1A, PRKCA, PRKCD, PRKCQ, PRMT2, PROM1, PROX1, PROZ, PRPF6, PRSS3, PTGS1, PTGS2, PTPN22, PTPRC, PTPRS, PUM1, QKI, QPCTL, RAB13, RAB34, RAB38, RARB, RARRES2, RBMS3, RFC1, RIOX2, RNASET2, ROCK1, RORA, RPTOR, SACK1D, SCN1B, SEC11A, SELE, SEMG1, SETD2, SETD6, SF3B1, SF3B2, SIRT1, SIRT2, SIRT4, SLC26A8, SLC4A10, SLC4A8, SLC6A4, SNAP29, SNCAIP, SOD1, SOX6, SPACA4, SPDL1, SPHK2, SPOCK2, SRF, SRSF6, ST8SIA6, STAB2, STIMATE-MUSTN1, STK4, STRA6, STYK1, SUN1, SUPT6H, SYT1, SYT7, TAS2R4, TAS2R9, TBC1D22B, TBC1D23, TECR, TFAP2B, TGFB1, TGFBR3, THBS1, THBS4, THRA, TIGAR, TMC2, TNFRSF12A, TNK2, TOMM40L, TP53INP2, TP73, TRIM32, TRIT1, TRMT1, TRMT6, TRPV4, TSPAN15, TSPO, TYRO3, UCK1, USH1C, USP33, VAMP3, VMP1, VPS4A, WAC, WAPL, WHRN, WNT1, WNT2, ZBTB1, ZBTB32, ZDHHC2, ZDHHC8, ZMYND8, ZNF207, ZNF35, ZP2

Column: NIHMS1554664-supplement-Sup_DataSet_5.xlsx-GO_BD-Unnamed_15
Caption: top of the list by performing an incremental enrichment analysis (Methods, see Supplementary Data 4–**5**)  Supplementary Data 5 Gene ontologies of brain disorder risk genes based on cMAGMA
Genes (283): AARS1, AASS, ABCC2, ABCC3, ABCG1, ABHD17B, ACAA1, ACACB, ACSBG1, ACTR2, ADAM22, ADD1, ADSS2, AGBL3, AGO1, AGO4, AKAP1, AKAP9, ALG1, ANP32B, AP3D1, APOA1, APOA4, APOBEC1, APOE, ARFGEF1, ARHGAP44, ARRB1, ASTE1, ATP12A, ATP6V1G1, ATXN7, B3GALT1, BIRC3, BRAF, BRCA1, BRMS1, BTBD1, C5, CAMK1D, CAPRIN2, CASQ2, CCDC88C, CCL17, CCR7, CD4, CD40, CD79B, CDK6, CENPF, CENPQ, CETN3, CHAC1, CHMP1A, CHUK, CLIP1, CNR1, COBL, COG8, COX5A, COX6A1, CPLX2, CRHBP, CRX, CSF3, CSNK2A2, CTDP1, CUEDC2, CYBA, CYLD, DDX11, DLAT, DNM2, DPEP2, DRC4, DRD4, DTNBP1, DUOX2, DYNLL1, EFNA3, EGR2, ELOVL1, ELOVL5, EP300, EPO, ERBB2, ESRRB, ETF1, EZH2, F12, FAF1, FBH1, FCER2, FGF10, FGF8, FGFR1, FLT3LG, FN1, FOXO3, GABRB1, GABRR1, GATA3, GLI1, GNAS, GNB1, GNB5, GOT2, GSK3B, GSS, GTF2F1, GTF3C2, HES5, HIF1A, HOMER1, HOMER2, HSD17B1, IDO1, IFNA16, IFNG, IPO5, IRGM, ITGA8, JAG1, JKAMP, JMJD6, KCNG1, KCNJ10, KCNS1, KDM2A, KDM4A, KIF21B, KITLG, KLC2, KLF6, KPNA1, LAMA3, LHX5, LRCH4, LRMDA, LYG2, MAGI3, MAIP1, MAP2, MAP2K2, MAP2K7, MAPK1, MAPK14, MARCO, MARK2, MEF2C, MINDY2, MMACHC, MNAT1, MSH2, MSI2, MTIF2, MUSTN1, MYC, MYOC, MYOG, MYOM2, NCAPD2, NCAPH, NCDN, NDUFA13, NME7, NOS1, NR1H2, NR1H4, NRDC, NRXN3, NSRP1, NUP85, OBSL1, OSBPL8, OTX2, P2RX7, PARP1, PDE4D, PFKP, PGLYRP1, PHF14, PIGH, PKLR, PLA2G10, PLCG1, PLEKHG5, PMEPA1, PMS2, PNKP, POLD1, POU2F2, PPARG, PPARGC1A, PPM1F, PPP1R15A, PRDM1, PRKACA, PRKAR2A, PROM1, PRPF3, PSEN1, PSMB4, PTPN23, PTPRN, RAB32, RAB35, RAB7A, RAD9B, RARA, RARRES2, RBM4, RELB, RIF1, RNF14, ROS1, RYBP, SAA2, SARS1, SCARB1, SDK2, SELENOF, SEMA6D, SETD6, SF3B1, SGTA, SIRT1, SLA2, SLC25A13, SLC4A8, SLC4A9, SNX17, SOX6, SPRED1, SRF, ST3GAL2, STAT3, STK4, SUGP1, SYT1, SYT13, TARBP1, TAS2R4, TAS2R5, TDRD5, TERF2, TESK2, TGFB1, THBS1, TMC1, TNFSF4, TNIP3, TNK2, TNRC6C, TP53BP1, TP73, TPM3, TRDMT1, TRIM28, TRMT1, TRPV1, TSG101, TSPO, TUBA3D, TXK, TYR, TYRO3, UBR5, USP42, VGF, VNN1, VPS36, VRK2, VTI1B, WAC, WASL, WNT5A, XBP1, YKT6, ZFP36, ZIC2, ZNF502, ZP3

Column: NIHMS1554664-supplement-Sup_DataSet_5.xlsx-GO_BD-Unnamed_16
Caption: top of the list by performing an incremental enrichment analysis (Methods, see Supplementary Data 4–**5**)  Supplementary Data 5 Gene ontologies of brain disorder risk genes based on cMAGMA
Genes (269): AANAT, ACTL6B, ACVR1, ADCY2, ADCY7, ADRA2A, AGO2, AGT, AK3, AKAP9, ANKRD11, ANO2, APH1A, APOC1, APOC3, APOE, AQP6, ARFGEF2, ARRB1, ASPM, ATP1B1, ATP1B2, ATP1B3, ATXN7, AVP, B4GALT3, BCL2L12, BCL3, BCL6, BDP1, BMP4, BMPR1A, CACNG6, CATSPER3, CCNB1, CD74, CD9, CDC37L1, CDC45, CDC73, CDH13, CDK9, CEACAM1, CENPK, CLASP1, CNOT4, CNR1, COQ10B, COXFA4L2, CPT1A, CSTA, CTDP1, CXCL12, CYB5R4, CYP1A1, DCT, DEPDC1, DERL2, DNMT3A, DTX3L, EDN1, EEF1A2, EGR3, EIF5B, ELL3, ELOVL3, ERLIN1, ERO1A, ETF1, EZR, FABP3, FAS, FBXL20, FCER2, FHL2, FKBP1B, FRS2, FUT8, GABRA2, GAPDH, GBA1, GCKR, GET4, GGT7, GLRX2, GNA14, GNAI3, GNAQ, GNB3, GNRH1, GPR156, GRIA4, GSK3B, GSTM1, HAVCR2, HDAC4, HDAC7, HELZ2, HERPUD1, HNRNPA1, HSD11B1, HSPB1, HYAL1, HYDIN, IFNK, IL2, INTU, ISL1, KCNC3, KCTD7, KDM3A, KDM4A, KDM4D, KIF14, KIF20A, KIF20B, KIT, LAMA4, LARS2, LCAT, LRCH4, LUC7L3, MAP2K3, MAP2K4, MAPK1, MAPK3, MAPKAPK5, MIPEP, MORN4, MRPS33, MTX1, MXD1, MYH7B, MYH9, MYRF, NCK1, NCK2, NCOR2, NGEF, NHERF1, NME5, NR1H4, NR2E1, NR4A3, NRXN3, NSF, NUTF2, OGDH, OSBPL8, OSBPL9, OTX2, P2RX7, PACSIN2, PARP10, PARP3, PDGFB, PDK2, PFN1, PGLYRP1, PHACTR3, PIAS2, PKM, PLAA, PLCL1, PPARG, PPM1A, PPP2R3C, PRKAA1, PRKACA, PRKCD, PRKCZ, PRKD1, PRKD2, PRM2, PSEN1, PSMB10, PTN, PTPRC, PTPRN, PVR, PYCARD, RAB14, RAB29, RAB38, RARS1, RBM11, RDH11, RFC1, RFTN1, RHOA, RIOK3, RNF216, RPGRIP1, RPS19, RXRA, SAA4, SCARB1, SCMH1, SCTR, SELENOK, SENP1, SIRT4, SLA2, SLC24A2, SLC44A2, SLC46A1, SLC4A3, SLC4A8, SMARCA4, SMG6, SNAP23, SNRNP200, SORBS1, SORBS2, SORT1, SPAG9, SPAST, SPHK2, SPINK9, SQSTM1, SRF, STAR, STK3, STRN4, STX4, TACR2, TAS2R1, TAS2R5, TBPL1, TBX3, TERF2, TFAP2B, TFB1M, TGFBR1, THBS1, TIGAR, TLR9, TMBIM6, TMEM161A, TNFRSF1B, TP63, TP73, TRAF2, TRDMT1, TRMT11, TRMT1L, TRPV4, TSPO, TUT4, TYRO3, UBA6, UBE2K, UROS, USP33, USP5, VCL, VPS25, VPS4A, WASF3, WDR73, WHRN, XPC, XPNPEP3, XRCC3, YBX1, YWHAE, ZDHHC6, ZDHHC7, ZP4

Column: NIHMS1554664-supplement-Sup_DataSet_5.xlsx-GO_BD-Unnamed_17
Caption: top of the list by performing an incremental enrichment analysis (Methods, see Supplementary Data 4–**5**)  Supplementary Data 5 Gene ontologies of brain disorder risk genes based on cMAGMA
Genes (268): ABHD17A, ABL1, ACSL3, ADSS2, AGA, AKAP9, AKT1, ALAS1, APOA1, APOA2, APOA4, APOB, APOC2, APOE, APOH, ARG2, ARHGEF2, ARID4A, ATP1B1, ATP1B3, ATP6V1G3, AVP, BAX, BCL3, BLOC1S6, BMAL2, BRD1, BUD23, CACNA1C, CAD, CCL24, CCL7, CD33, CD4, CDC25B, CDK6, CEACAM1, CELF3, CELSR1, CHAC2, CHMP4C, CHP2, CHRNA3, COXFA4, CPOX, CPS1, CRH, CRTC1, CTNS, CTPS1, CTSC, CYP1A2, DCT, DHODH, DHRS9, DLG2, DTNBP1, DUSP12, DYRK2, EAPP, ECT2, EDC4, EIF2AK2, EIF4A1, EIF4G1, ELAVL1, EME1, EML1, ENAH, EPB41L2, EPHA3, EPHA4, ERCC1, ESPN, EZH2, FAAP20, FAF1, FGF20, FGFR1, FHL2, FKBP1A, FRS2, FTO, FURIN, GABARAPL2, GABRB1, GABRG3, GAL3ST1, GBP1, GDF15, GDF3, GNAQ, GNB1, GNL3, GOT2, GRM1, GSK3B, GSTM3, GSTO1, H3-3B, HAND1, HCN3, HDAC4, HDAC5, HEY2, HMGCR, HNRNPA1, HPX, HSD17B3, HSPD1, HYAL2, ICE1, IL12A, IL33, IP6K2, ISL1, KCNA1, KCNJ11, KCNN4, KDM3B, KIDINS220, KIF22, KIF25, KIF27, KIT, LGALS3BP, LRAT, LTF, MAP1LC3A, MAP2K1, MAP2K4, MAST2, MBD4, MCOLN1, MEF2A, MEF2C, MLXIPL, MSH2, MTX3, MYC, MYCL, MYH10, MYL1, MYL2, MYO15A, MYOM2, NAGLU, NCOA3, NEURL1, NISCH, NME8, NOD1, NOL11, NOL3, NOX4, NR1H2, NR2E1, NUAK1, NUP153, OTUB1, P2RX7, PCK1, PDCD10, PGAP3, PHF2, PI3, PIGQ, PIGU, PIGV, PIK3C3, PIK3CG, PKLR, POLD1, PPARG, PPARGC1A, PRKACA, PRKD1, PSME4, PTGDS, PTK6, PTPN23, PTPRN, RAB11A, RAB27A, RAB38, RABEP1, RASGRP1, RBM24, RBSN, REEP2, RET, RFC2, RFFL, RHOA, RIPK2, RNF14, RORB, RPS6KB1, RPTOR, RTN4R, RUNX1T1, RXRG, S100A7, SCN2A, SDHB, SEC24B, SELENON, SEMA3G, SEMA6A, SETD6, SEZ6L, SF3B1, SHC1, SIKE1, SIRT1, SLC12A5, SLC17A7, SLC44A2, SLC7A9, SMARCD3, SMC2, SNX1, SPINK8, SRF, SRPK2, SRRM4, ST6GALNAC3, STRA6, STXBP2, SYT4, TAOK2, TAS2R50, TCF21, TCP1, TERF2, TFRC, TGFB1, THRA, THUMPD1, TNFRSF1B, TOM1L1, TP53INP2, TRMT13, TRMT1L, TSG101, TSPO, TSSK6, TTBK2, TUT7, TWF2, UBASH3B, UBE2E1, UCHL1, UNC13D, USP4, USP5, VAV3, VEGFA, VPS4A, WHRN, WNT2, WNT5A, XRCC1, YBX3, ZDHHC1, ZFYVE26, ZMAT2, ZNF365

Column: NIHMS1554664-supplement-Sup_DataSet_5.xlsx-GO_BD-Unnamed_18
Caption: top of the list by performing an incremental enrichment analysis (Methods, see Supplementary Data 4–**5**)  Supplementary Data 5 Gene ontologies of brain disorder risk genes based on cMAGMA
Genes (266): ABHD17C, ABITRAM, ACADVL, ACHE, ACSBG2, ACSS1, ADAM10, ADAMTS13, ADCY4, ADD1, ADORA1, AKAP6, AKR1B1, ANAPC5, AP1G1, AP1M1, APOA1, APOA2, APOBEC3A, APOC2, APOC3, ATP2B2, ATRIP, AVPR1A, BABAM2, BCL3, BMP4, BMPR1A, C1QTNF3, C5, C6, CACNA1B, CACNA1D, CACYBP, CAD, CALM3, CAMSAP2, CASQ1, CATSPER1, CCL2, CCND2, CDC25C, CDC73, CDH1, CDH13, CDH7, CEACAM1, CENPA, CENPE, CHRNA3, CHUK, CLDN5, CLN3, COA8, COL11A1, CREB3L3, CRH, CRK, CYB5R4, CYP19A1, CYP27B1, DAG1, DHODH, DIS3, DNM2, DYNC1LI2, E2F7, ECM1, EED, ELL3, ELOF1, ELP1, ENO1, EPHA8, EZR, F13A1, FAM13B, FGFR1, FHL2, FN1, FOXP1, FYN, GAL, GAL3ST3, GCHFR, GCKR, GCM2, GFRA2, GGT6, GLI3, GNAQ, GNAS, GNAT2, GNRH1, GOPC, GPI, GRK2, GSDME, GSTO1, GSTP1, GTF3C5, HACD3, HCN3, HDAC4, HDAC5, HDAC7, HERPUD1, HGF, HIF1A, HIRA, HMOX1, HR, HSD17B7, HSPB1, HTR1B, HTR4, HTRA2, HVCN1, IGF1, IGHMBP2, IL4, INO80E, IREB2, IRF4, KAT6A, KDM3A, KDM4E, KLC1, KLHL24, KPNA6, KSR1, KYAT3, LACRT, LAMTOR3, LDLR, LHFPL5, LRP1, LRP8, LUC7L2, LYPLA2, MAP4, MAPK3, MEF2C, MKS1, MMP21, MRE11, MYCN, MYO9B, MYOCD, NAB2, NAPA, NCOA2, NDC80, NDFIP2, NDUFA13, NDUFS1, NFE2L1, NFE2L3, NME6, NMUR2, NOD1, NPPA, NR1I3, NR2E1, NR4A3, NSUN2, NUDT7, ODAD2, OSBPL2, OSBPL8, OTUB1, P2RX7, PARP3, PCGF5, PHF20, PIAS1, PIK3CB, PITX1, PNKP, PNN, PRKACA, PRKCA, PRKCD, PRKD1, PRKD2, PRPF3, PSEN1, PTGES3, PTPRS, QKI, RAB11FIP2, RAB21, RAD51, RAD9A, RAPGEF3, RASSF1, RBM4, RBP4, RDH10, RHBDD3, ROCK1, RPGRIP1L, RTN4, SAA1, SERPINE1, SIRT1, SIX2, SLC12A4, SLC30A9, SLC4A10, SLC4A4, SLC6A4, SLC8A1, SLC8A3, SLF1, SMARCAL1, SNAP25, SOX4, SPEF1, SPI1, SRF, SRI, ST3GAL6, STX7, TACR2, TAX1BP1, TBX5, TCEA2, TCF3, TFAP2B, TFRC, TGFB2, THOC1, TIPIN, TIRAP, TMEM175, TNFAIP3, TNFRSF17, TOP2A, TP53, TP53INP2, TP73, TRAF5, TRIM28, TRMT13, TRMT5, TSC2, TULP1, TWF2, TXK, TYROBP, UBE2K, UFD1, USP34, USP46, USP6NL, VPS36, VPS37A, VPS9D1, WASF3, WTAP, XBP1, ZDHHC12, ZDHHC2, ZDHHC7, ZMYND8

Column: NIHMS1554664-supplement-Sup_DataSet_5.xlsx-GO_BD-Unnamed_19
Caption: top of the list by performing an incremental enrichment analysis (Methods, see Supplementary Data 4–**5**)  Supplementary Data 5 Gene ontologies of brain disorder risk genes based on cMAGMA
Genes (260): ABCC3, ACADM, ACAT1, ACER3, ADCY3, ADORA2A, AGPAT4, AKAP5, AKAP7, AKT1, ALAS1, ALOX12, ANKRD17, ANLN, ANXA1, ANXA5, APBA2, APOA1, APOA2, APOA5, APOC1, APOE, ARFGEF1, ASPH, ATG16L1, ATP13A2, ATP1B1, ATP8B3, BAG4, BASP1, BAX, BCL2, BET1, BLVRB, BRCA2, BUD23, C8B, CA9, CACNA1C, CACNA1D, CAMSAP1, CARM1, CBX5, CCL8, CD40, CD74, CEACAM16, CETN1, CIC, CISD1, CNOT3, CORO1A, CPNE6, CPT2, CREB3, CRY1, CSF3, CSK, CTNNBL1, CXCL3, CYBA, CYP11B1, DEPDC1B, DNMT1, DPM3, DPYSL3, DUSP3, EFNA1, EIF1AD, EIF4G1, ELP3, ENTREP3, EP300, EPB41L3, EZH1, EZH2, FBXO4, FCER1G, FCGR2B, FEN1, FMO2, FOS, GABRG3, GAL, GATB, GCKR, GDAP1, GLI1, GLRA3, GNB1, GOLGA7, GPATCH2, GSK3B, HES2, HEY2, HIF1A, HIPK2, HSD17B12, HSD17B4, IFNB1, IGSF9B, IL1A, IRF4, ISL1, ITCH, KAT6A, KCNB1, KCNQ2, KIF14, KIF1A, KIF1B, KIF2A, LAMTOR2, LCAT, LHX2, LIMCH1, LMNA, LTF, LYN, MAEA, MAGI2, MAP1LC3A, MAP2K4, MAPK3, MAVS, MDK, MECOM, MEF2A, METTL1, MIEF1, MITF, MKNK2, MLH1, MPV17L, MTHFD1, MTSS2, MUC1, MUS81, MYCN, MYO16, MYO7A, NAGA, NDRG4, NEDD4, NHERF1, NIFK, NLK, NLRP2, NME9, NNAT, NOS1, NPC2, NR4A3, NT5C2, NUFIP1, PABPC1, PCGF3, PIK3R2, PLA2G4F, PLCB2, PML, POGZ, POLD1, POLR3C, PPARGC1A, PPP3CA, PRDM1, PRDM16, PRKACA, PRKACG, PRKAR1A, PRKCA, PROX1, PRPF6, PSEN1, PTGER4, PTGIS, PTPRC, PTPRS, PTPRT, RAB7A, RAN, RBP4, RCAN1, RCE1, RGS9, RIGI, RIMS1, RIOX2, RNF169, RNF19A, RORC, RPTOR, RTF1, RYR1, SCAP, SERPINB6, SIRT1, SLC10A4, SLC1A3, SLC25A25, SLC26A1, SLC27A5, SLC2A1, SLC44A5, SMARCA4, SMARCB1, SMN1, SOX2, SPPL2A, SPRED1, SRF, SRRM4, SRSF12, SRSF6, SSH2, STAR, STK25, STRN4, STX5, SULT2B1, SYT11, TAS2R13, TBX21, TCAP, TDP1, TDRD3, TFF1, TGFB1, TGFB3, TGM3, THUMPD3, TIMP3, TLR9, TM7SF3, TNFRSF4, TNFRSF9, TNFSF4, TNPO1, TRIM28, TRIM63, TRIP6, TRMT5, TSC2, TSKU, TSPAN2, TULP3, TXLNA, UBAP1, UCHL3, UCHL5, VDR, VEGFA, VPS37A, VPS9D1, WNT8A, YWHAE, ZDHHC3, ZFYVE19, ZMYND11

Column: NIHMS1554664-supplement-Sup_DataSet_5.xlsx-GO_BD-Unnamed_20
Caption: top of the list by performing an incremental enrichment analysis (Methods, see Supplementary Data 4–**5**)  Supplementary Data 5 Gene ontologies of brain disorder risk genes based on cMAGMA
Genes (250): ABCB1, ABL2, ACSL1, ACSM2B, ADA2, ADCY6, ADCY9, ADD1, ADRB3, AKAP19, AKAP6, ANK3, ANXA1, APOA1, APOA4, APOC2, ARID4B, ASIC1, ATP12A, ATP6V0D1, AURKB, BIN3, BIRC3, BLOC1S5, BMP10, BMP4, BMP7, BMPR1A, BTBD1, CABIN1, CAD, CALM3, CAPG, CATSPER3, CATSPERB, CCL1, CCR2, CD36, CD74, CDC42, CDC73, CDH7, CELF3, CENPC, CHEK2, CHMP4C, CHRNB4, CNTN1, CREB1, CRY2, CSK, CXCL12, CXCL5, CYBA, CYFIP2, CYP2D6, DDHD2, DDX23, DHH, DIMT1, EDN2, EFNA5, EIF3F, ELF2, EP300, EPB41L1, EPO, EPS15, FASN, FGF8, FGFR1, FGG, FLT3LG, FNDC5, FOS, FOXO3, FTL, FURIN, GABRA4, GATA4, GCKR, GDF3, GLRA1, GLRX2, GNAO1, GNAT1, GNAT3, GPC1, GPRC5A, GRM5, GSK3A, GSS, HDAC2, HDAC5, HHAT, HNRNPA1, HSD17B12, IFNG, IFNW1, IL20RA, IL21R, IRAK3, ISL1, JAK3, KCNA1, KCNJ3, KCNS1, KDM2A, KIF13A, KIF3A, KIF9, KPNB1, LIF, LIPG, LRRC10, LZTS1, MAGI3, MAK, MAPK1, MARK2, MARS1, MCOLN1, MMACHC, MMS22L, MNT, MPL, MSR1, MTOR, MVB12B, MXD1, MYC, MYO7A, NAA40, NAPA, NDE1, NEDD4L, NFATC3, NLRP3, NME3, NPAS4, NR6A1, NSMAF, NUCLEOLIN, NUP160, NUP50, OMA1, OSTM1, P2RX7, PABPC1L, PANK2, PARP10, PAX5, PAX9, PDCD10, PDIA5, PFN2, PICALM, PIGB, PIP, PLA2G1B, PLEC, PLPPR5, PPARGC1A, PPM1F, PPP1R16B, PPP1R9B, PPRC1, PRKAA1, PRKAR2A, PRKCQ, PRMT7, PSKH1, PTN, RAD18, RBM14, RBMS3, RBX1, RDH10, RFC2, RGS4, RHCG, RICTOR, RPGRIP1, RPH3A, RPS6KB1, RRN3, SCNN1G, SCO1, SEC24B, SELENON, SETD1A, SFPQ, SHLD2, SHPRH, SIK1, SIRT1, SIRT6, SIX4, SKI, SKIC8, SLC26A5, SLC26A7, SLC27A5, SLC8A3, SLK, SMAD6, SNAP47, SNAP91, SOAT2, SPOUT1, SRD5A1, SRF, ST3GAL1, STAR, STAT3, STRC, STX18, STX1A, STX4, SYNCRIP, TAS2R40, TDO2, THOC1, THUMPD3, TMEM108, TNFAIP3, TNFSF13B, TNRC6B, TP53, TP63, TPD52, TRAF5, TRDN, TRIM32, TRMO, TRPV4, TSPO, TUBA4A, TYR, UCKL1, UCP1, USP35, VAC14, VEGFB, VPS4A, WDR81, WHRN, WNT2, ZDHHC1, ZDHHC7

Column: NIHMS1554664-supplement-Sup_DataSet_5.xlsx-GO_BD-Unnamed_21
Caption: top of the list by performing an incremental enrichment analysis (Methods, see Supplementary Data 4–**5**)  Supplementary Data 5 Gene ontologies of brain disorder risk genes based on cMAGMA
Genes (246): AAGAB, ACSM1, ADCY7, AKAIN1, AKAP6, AKAP9, AKT1, AKT3, ALKBH8, ANKS1B, ANXA1, APOA1, APOA2, APOC3, AQP6, ARHGEF5, ASH1L, ASIP, ATCAY, ATP2A2, ATXN3, AURKA, AZGP1, B4GALT1, BLOC1S6, BMP1, BMPR1A, BRAF, BRD4, BTBD1, CACNA1D, CACNB3, CASP8, CAVIN1, CBL, CCL7, CCT7, CD209, CDH17, CDK6, CEBPA, CENPH, CENPQ, CHRNA3, CHRNA4, CNIH2, COL17A1, COMT, CORO1A, CSK, CTCF, CYP2C9, CYSTM1, DAG1, DCT, DLX2, DLX3, DSP, DYNLL1, ECT2, EIF4ENIF1, ELOVL7, ELP2, EME1, EML1, EP300, ERBB2, ETFBKMT, FGA, FRK, FRY, GABRR2, GCKR, GMCL1, GNAI2, GNAS, GOLGA7B, GPI, GRB10, GSDMD, GSK3B, GSTM2, HDAC4, HDAC5, HIF1A, HMOX1, HNF4A, HPR, HRH3, HSD11B2, HSF1, HSPH1, HUS1B, IARS2, IFNE, IGFBP5, IL1B, ISLR, ITGA6, JAK2, KDM4D, KIF20B, KMT2C, KRT31, LDLR, LIF, LMNA, LPXN, LSM1, LSM5, LUC7L2, MAEA, MAGOH, MAP2K1, MAP2K4, MAP2K7, MAPK7, MAPK9, MBOAT1, MC4R, MED13, MERTK, METTL2A, MIPEP, MKNK2, MLH1, MLXIPL, MORC3, MOV10L1, MRE11, MTMR3, MTO1, MUC1, MUTYH, MYBPHL, MYH10, MYLK2, MYO5A, MYO7A, NCAPD3, NDUFA2, NECTIN2, NFATC3, NME1, NME4, NOTCH1, NPC2, NPFFR2, NR1H3, NR2E1, NR4A1, NRG1, OAZ3, OGDH, PCDHA6, PCIF1, PDGFB, PF4V1, PGAP1, PIGS, PITX2, POLD1, PPARGC1A, PPARGC1B, PPBP, PRKACG, PRKD1, PROX1, PSEN2, PSMB10, PTCH1, PTK6, PTPRO, RAB20, RAP1GAP, RELT, RFC1, RILPL2, RNF13, ROCK1, RP1, RPS27A, RTF1, RUNX3, RYR2, SCFD1, SCN2A, SCPEP1, SELENOK, SETD2, SLC11A1, SLC26A2, SLC6A4, SMARCE1, SMG6, SNRNP200, SOX4, SRF, ST6GALNAC1, STAT3, STX4, SULT1A3, SYK, SYNJ2, SYNM, TACR2, TAS2R46, TCP1, TDO2, TGFB2, TGFB3, TH, THBS1, THRB, TIGAR, TLN1, TLR4, TMEM230, TNFAIP3, TNIP2, TP53, TP63, TRIM32, TRIM71, TRPV4, TULP1, TWF1, UBA2, UBAP1, UIMC1, VIM, VPS18, VRK1, WDPCP, WWTR1, XPR1, XRCC5, YKT6, YTHDC2, YWHAE, ZBTB16, ZBTB7B, ZDHHC12, ZDHHC16, ZNF106, ZNF385A
